Source: Rummagene, which extracts columns of genes from supplementary tables. Genes are given as human symbols even where the study used another organism, and not in the table's order.

Genes (24): GFAP, NES, OLIG1, BMPR2, GABRA3, MBP, GAP43, NR4A2, GRIA1, SLC5A7, PAX6, ACE2, GABRB3, GAPDH, UTS2, GRIA2, SPHK1, TH, ACTB, CHAT, MAP2, GRIA3, HEY1, SLC18A3
Column: main.nxml--Gene_symbol
Caption: and 6 weeks of differentiation. Gene expression analysis of all other genes indicated in **Table 1**  Genes and probes ID used for qPCR analysis (all from Thermo-Fisher)ACE2SPHK1E LNGASK1B (FAM198B)HEY1UTS2MAP2PAX6NESNR4A2THGAP43GRIA1GRIA2GRIA3CHATSLC18A3SLC5A7GABRA3GABRB3GFAPBMPR2OLIG1MBPACTBGAPDH

Paper: PMC9068247
